Paper: PMC9796378
Gene lists read by software from the paper's tables and supplementary files (Rummagene). Names were converted to human gene symbols, whatever the organism studied; row order is not kept.

Column: ANA-92-670.nxml--Antigen
Genes (8): CD163 CD68 CD86 CR1 CXCL13 MAP2 MOG TMEM119
